Paper: PMC10163852
Source: Rummagene, which extracts columns of genes from supplementary tables. Genes are given as human symbols even where the study used another organism, and not in the table's order.

Column: 41598_2023_Article_34530.nxml--Chemokines
Caption: them with healthy controls. Chemokine concentration was shown as median and IQR in Table **1**  Chemokine concentration shown as median and interquartile range across the groupsCCL1CCL3CCL11CXCL2CXCL10CCL2CCL4CXCL1CXCL9CXCL11
Genes (10): CXCL10, CXCL1, CXCL2, CCL11, CCL3, CCL1, CCL2, CXCL11, CCL4, CXCL9
